Paper: PMC6312402 (part 9 of 14)
Source: Rummagene, which extracts columns of genes from supplementary tables. Genes are given as human symbols even where the study used another organism, and not in the table's order.

Column: elife-41460-supp2.xlsx-MEPR_1-Symbol; elife-41460-supp2.xlsx-MEPR_2-Symbol
Caption: in most cases more than 90% of bEXOmiRs were recovered upon EV fraction sequencing (**Supplementary file 2**)  Data from all sublibrary screens with bEXOmiR recovery rates
Genes (1088): GDPD5, IL18R1, SLC22A15, ATP8B3, SMPD3, TMEM121, ODAD1, TMEM38A, FAM3D, CD151, ATP1A4, BEST2, CALHM5, DUOXA1, CDH26, VANGL1, TMEM62, SEMA6C, MOSPD3, WBP1, GALNT7, VN1R1, KRTCAP3, TAS2R19, DIPK1A, SLC49A4, TMEM238, GPR84, PDCD6IP, TMEM154, FOCAD, CCDC167, CEP120, GRAMD2A, LRRTM4, RGS5, LRRC25, B4GALT7, SERF1A, TMCC3, TRIQK, RHBDD2, TMEM185B, PLPP7, LST1, ANO7, HJV, TMEM107, PTH2R, SLC33A2, B3GNT5, IMPG2, TMEM45A, CD96, CNPPD1, TAS2R4, CFAP65, MZT2B, TBC1D19, GPR19, METTL21A, RAB11B, ENTPD1, ENDOD1, ZFTRAF1, BCAM, TMEM128, SLC41A1, ARMCX2, BEST4, GPATCH2L, MRGPRX2, KCNJ15, TMEM88, PIGQ, CD101, CD69, SLC4A11, HNRNPA2B1, ZDHHC7, TMEM126B, STX5, IGSF1, RUFY2, HBEGF, CRLF1, SLC41A2, FNDC3B, DEXI, SUSD1, RPAP2, DMAC1, MFSD12, ORAI3, TMEM64, TMC4, SLC75A1, SLC7A6, KCNQ5, LPCAT2, TRPM5, SLC5A12, PTGDR2, SLC26A7, TMEM183A, GLT8D2, TRDN, LEMD3, RHBDF1, TMEM217, RHD, ABHD12, CLDN15, ATRN, TSPAN4, GDPD1, HBD, SLC35D2, TREML2, SLC38A2, CKLF, TMEM80, ANO9, CD226, TMEM156, CLSTN1, MPZL3, CNTNAP4, MGAT5B, CYB561D2, SECTM1, CATSPER3, CARNS1, RALA, LMBR1, TMEM129, SMIM3, MFSD2B, RHBDL3, DICER1, SDC3, SETD5, IFI27L1, OR1E1, TMBIM1, SLC24A3, SLC9D1, ZDHHC23, GPR35, IL18RAP, ACKR2, TMEM163, TMEM150A, GPR160, ST3GAL2, BTN3A3, SLC35G1, CTAGE1, GYPE, ESAM, KCNC3, TSPAN32, GIMAP2, ZDHHC12, SLAMF6, CLDN9, PCNX1, KCNK13, ANTXR1, INAFM1, MAS1L, OPN1SW, WBP1L, TMEM135, KLRC2, LINGO3, N4BP2L2, PI16, SDCBP, ADGRG5, TMEM158, ATP6V0A1, IL4R, TMEM131, ARSK, TMEM67, REEP4, GCNT2, P2RX6, FADS6, CD58, TMEM198, LLPH, SLC26A11, TMEM216, ADGRG3, XKR8, OR8A1, SLC23A3, PRRG2, SH3TC1, SPPL3, DCHS2, CALHM3, HBG2, TPCN2, KCNS1, ATP11C, CLCN6, LANCL1, ADGRG1, DLK2, SLC45A4, CLCNKB, SLC6A16, UBALD1, BRICD5, TAS2R14, KCNK5, CIP2A, CDHR4, MGAT5, TMCO4, POM121C, EPHX3, LTB4R2, TMEM203, LHFPL2, IL20RA, ZMYND12, FITM1, KCNQ4, SELPLG, SLC35F3, IL13RA1, CACNA2D4, CASD1, IGDCC4, EVI2A, CR2, MFSD1, ERVFRD-1, MLNR, SMIM11, P2RX5, CNEP1R1, GJC3, PARP11, OR2B6, ABCG4, SLC31A1, ALG10, METTL15, SLC3A2, RETREG2, TMEM52, FZD2, CDH8, MEST, DENND5B, ST6GALNAC4, TSPAN14, TSPAN18, ITFG1, SLC46A3, FAXDC2, FLRT1, NIPA2, WDR90, TVP23C, NDST2, GINM1, FAM174A, IL33R, EMD, NECTIN1, RAB27B, GPER1, CD99L2, TMEM18, LRRC8D, DGCR2, CTXN1, FLVCR1, LRRC37A3, MCAM, ELAPOR1, BTN2A2, ST3GAL3, TMEM63A, IFRD1, SYNE4, ST7, WDR83OS, SLC35A5, VPS4B, CCR10, SLC22A10, OPN3, TMEM51, ICAM2, TMEM184C, ESYT2, CD7, SMCO2, MINAR1, CLDN6, BTNL9, ICOSLG, PRRG1, LRIG3, ARSL, SLC30A10, CCRL2, GRAMD1C, NSRP1, TMEM87B, TMEM218, HEATR5A, MBOAT1, TAS2R13, UPK3BL1, SLC31A2, SLC71A2, LRRN2, SLC24A2, CNIH3, CD34, SYS1, TMEM161B, ENG, SEMA4C, KLRC3, FAM180B, RELL1, CMTM4, TSPAN10, TCTN3, CCDC159, LNPK, CLDN11, CCR4, TMEM60, SMIM14, NPTN, CXCR2, FAM8A1, SLC15A4, KISS1R, PAQR6, KCND1, CLCN4, OR2T33, SLC38A9, NEMP1, HGS, ZDHHC14, ATP11B, CDH15, R3HDM2, LAPTM4B, MOSPD1, SMIM7, CHMP4C, NIPA1, SLC16A9, METTL25, RGS9BP, KCNJ4, FAM24B, ITGB7, STAM, SLC9A7, IL1RAP, GALR2, CCDC25, QTMAN, DCBLD2, TPBGL, SLCO4A1, SLC26A6, NCR3LG1, MIGA2, RALGAPA2, ALKBH5, PNLDC1, TAS2R3, MC1R, MXRA8, SEL1L3, FXYD7, PIANP, OR8G5, DPY19L4, TM6SF1, TBC1D10B, CNTNAP3B, LPAR6, PARP16, CDHR1, UGT2A2, SELENOK, SLCO1A2, VTA1, ATP13A2, MEGF9, TMC7, TSPAN3, FRYL, MS4A3, LSMEM1, INTS5, PCNX3, GPR161, WDR26, TMEM25, CDON, S1PR5, IGSF3, SLC43A1, FAM234B, TMEM116, ZPLD1, TMCC2, RGSL1, MUC12, SMAGP, ATP6AP2, OR7D2, DRAM2, MYADM, CNTNAP1, PRRT4, SLC37A2, OSCAR, GJC1, KLRK1, SLC2A12, SEMA4B, TAS2R5, TMEM170A, MRGPRF, MANBAL, GYPA, TMEM59, TMEM175, NLRP6, NEMP2, IL17REL, CMTM6, SEZ6, LRIT3, FZD4, CYB561A3, RAN, PRRT1, TMEM245, ICAM4, ATP1B2, FGF6, APOL4, RTP3, DSC2, AMIGO1, PAN3, TXNDC16, TAS1R1, STMN1, FRRS1, CMTM1, SLC6A6, CD22, LINGO1, CELSR1, SLC34A3, CDHR2, SMIM12, ELFN1, RRH, VMA12, LRRC37B, NINJ2, GPR180, SIGLEC8, ARMCX1, SPG11, TMEM68, MIMS2, SLITRK5, XG, REEP3, CLPTM1L, NT5DC1, ITGA7, PGAP6, TMEM134, RAB35, OTULINL, LEPR, IGSF8, SLC35G2, GP1BB, SLC35E4, CCR6, CLDN7, NRM, ZP3, ULBP2, MILR1, TMEM231, TMEM14B, ROM1, NCR3, SLC5A5, TRPV4, HAVCR2, CLEC6A, B3GNT4, FNDC4, NPDC1, CDCP1, MFSD6, ZDHHC24, ST7L, DCST2, PRR7, KHDC1, SLC39A5, FAXC, KREMEN1, IGSF9, PNISR, BTN1A1, PTAFR, ILDR2, VASN, MCUB, LAG3, GDPD4, SLC9A2, NKG7, LYSMD4, CHST2, GPR156, TMX4, ADGRA2, PCDHAC2, EOGT, SLC2A14, SCN8A, TECTA, IL17RA, GPR146, PANX3, CYB561D1, CEACAM19, MPZ, EFNA3, PTTG1IP, MPZL1, XKR3, KLRC1, ZDHHC13, GPR45, BST2, BLCAP, TSG101, SLC6A19, TMEM9B, TMEM184B, TMEM151B, PLEKHB2, CMTR2, PABIR3, SCARF2, OR2T4, TYW1B, EXPH5, NKPD1, TSPAN9, INO80C, ITGAE, KIRREL2, OR52A1, CD276, MS4A4A, DISP2, GDAP1, LMBRD1, ITGA10, VMA21, PMEL, AGPAT4, KREMEN2, ELP6, DIPK1B, HACL2, TMTC4, ACKR5, ASIC1, LPAR5, DPY19L1, XK, CHST3, ATP8B4, TLCD5, BPNT2, SARAF, SLC43A2, F2RL3, TMEM170B, NCR1, TMPPE, SMIM8, CNST, TMEM127, KCNE3, TMEM219, DCBLD1, TLCD4, KIRREL1, TMEM39B, IFT140, GPR153, OR2AT4, AGO2, CCR7, DLK1, GJD3, DPY19L3, CHST11, OR14C36, NSUN3, GDPD3, YKT6, ZDHHC20, AQP8, CCDC50, TMEM43, LRIG2, PLPPR3, GPR65, GPR162, RNFT2, SUCO, KLRF1, RABGAP1L, KCNS3, PLXDC1, MANSC1, TMEM192, FAABTP, IL17RE, CATSPER1, CATSPERD, IFITM1, TSPYL5, LRRC4B, TMEM260, TTYH3, VANGL2, TMEM209, ZBED8L, SMIM15, SPRY4, SLCO6A1, TMIGD2, COL23A1, SLC9A8, LY6G6C, SLC38A12, SIT1, TMEM234, ZDHHC5, SLC38A1, CNGA3, ADGRD1, XPO5, SLC10A7, SMPD2, EMC10, SLC39A11, CD84, TMEM74B, ZDHHC6, ERMARD, FLVCR2, SLC37A1, ST3GAL5, ZCCHC2, SLC37A3, OR2AG2, TM7SF3, PCDHB7, ST8SIA5, SLC6A20, MFAP3L, CELSR2, CDH17, SPRED1, SLC4A3, AQP10, FUT4, SLC68A1, CD72, SIGLEC12, RMDN2, SAXO6, ITGAX, SLC22A1, LMBRD2, NIPAL3, NETO2, SLC67A1, ATP2B4, HTR3B, GALNT18, CELSR3, YBX1, PCDHB3, ZDHHC21, ABCC6, GAL3ST4, VSIG10, RPRD1B, ATP9A, TMEM177, VNN2, LYPD3, SLC23A2, ANO6, CLEC4A, SLC9B1, PLPP6, ARMCX6, GRINA, IL20RB, TMEFF1, TMEM101, CNNM2, MARVELD1, SLAMF7, SLCO4C1, RHBDD3, SIDT2, SLC39A8, LRRC8E, TMEM190, TMEM54, HEPACAM2, SYNE3, LRIG1, ERMAP, OR2W3, C3AR1, RAB11A, SYNGR4, SLC28A3, TMEM86B, CEMIP2, SVOPL, CD82, PCDHB2, SLC35A2, NLGN3, TMCC1, SLC48A1, ITPRIPL2, TMEM182, TMEM94, CLDN23, ATP1B1, BTN3A2, PACC1, NALF1, TMEM69, SLC4A7, TLCD1, GFRA3, PANX2, GIPR, MUC4, RHBDF2, GPR34, SYT7, PRRT2, ORAI2, SLC44A5, DSG1, UNC5CL, TSLIG3B, STRA6, FAM209B, GRAMD1A, IGDCC3, SETD1B, SLAMF1, SLC67A2, AIG1, METTL2B, PLEKHM3, SLC10A4, LEMD2, JAM3, EVA1B, UNC5B, TMEM164, BAMBI, TMEM248, SMIM19, PAQR4, SLC35D4, HHLA2, CRELD1, SMIM20, IL17RB, ARL6IP6, CD79B, TMEM179B, TMEM185A, GPR137, IZUMO4, MS4A6A, GP5, FNDC5, TMEM63B, GRPR, TCTA, CDH19, TMEM86A, OTOF, TMEM97, CLIP4, TPCN1, TSPAN7, TMC5, ADGRA3, DCHS1, PLVAP, CRB3, ST6GALNAC6, CADM2, TBC1D10C, ATPSCKMT, VAMP7, CLCA2, TMEM254, QSOX2, DSG2, SPINT1, LRRC8C, OR3A1, CD164L2, NINJ1, SEZ6L2, P2RY11, LRTM2, SLC20A2, VIPR1, S100A10, SLC38A8, DENND4C, CCNJL, ACBD4, TANGO6, TMEM181, ATP2B1, IZUMO1, PRRT3, TSPAN6, TMEM41B, COLQ, GBP2, ITM2C, RELT, SIGLEC10, PLAAT4, TMEM138, NLGN2, TVP23A, SEMA6B, CLSTN3, ENTREP3, ST6GALNAC3, CD37, FZD5, TSPAN15, TRAM1L1, PHETA1, TMEM242, CMTM2, PODXL2, KLRG1, SMCO4, CDH24, ARMCX3, ADGRE2, PCDHB1, SLC9A9, RHBDL1, SLC41A3, SLC4A8, SLC12A9, SYTL4, FAM171A1, SLC26A4, OR13A1, LRRC32, HAS1, APOL1, GALR3, GPR3, SLC35D3, B3GNT2, SLC35F2, JAKMIP3, TAF1D, PEAR1, MGAT3, SLC29A4, HCN3, MIA2, ROBO3, DLG2, LTB4R, DROSHA, CDH18, KLRG2, IRGQ, SUSD6, CATSPERG, TMEM145, DHX36, GOLM1, SLC26A2, VSTM4, CLDN12, GET1, JAML, HAPLN4, TMEM259, EFCAB14, CNNM3, CCR2, GPBAR1, ADGRB2, F2RL1, TLCD3A, AMIGO2, SYPL2, SIGLEC9, CD47, GTPBP1, LRRC37A2, SLC60A1, LY6G5C, VIPR2, IL27RA, SUPT20H, OTOP2, DYSF, TP53I13, TEX2, SLC16A10, BRI3, PWWP2A, CLDND1, TMEM106A, TMEM237, TMEM14A, SLC39A3, COA1, NCAM2, TMEM243, TBC1D5, SNX29, EFNA4, MIGA1, LYSET, LDLRAD3, ZFYVE27, TM2D1, VSIG4, SLC24A1, SERINC5, MEGF8, TXNDC15, NFASC, C1QTNF6, ELAPOR2, IGFLR1, FAM209A, TBC1D10A, MFRP, SORCS1, GGT7, NDFIP1, ATP1B3, AQP3, MUC15, SLC18B1, CD53, TAFA2, IFITM2, CCDC141, MBOAT7, SPATA9, SYNGR3, SLC9A5, CD300A, IL17RC, SLC10A3, NBEA, FZD9, TMEM44, GPR63, LRFN4, RETREG3, GPR137C, TRAM2, TNFRSF13C, ENTPD8, LRFN3, SLC22A23, SLC16A13, TMEM81, RAB27A, ZDHHC1, ITGAM, CLEC2D, NCEH1, TPBG, SUSD3, CAMSAP2, FAM234A, TLCD2, FER1L6, RIPOR1, ENHO, SLC2A11, TMEM53, LYNX1, PODXL, TMEM106B, LRCH3, TMEM92, SHISA4, GPR75, MIP, SSMEM1, SLC66A3, ANKLE2, YJEFN3, FUCA2, SMIM10, ABCC10, TMEM144, ZDHHC18, NECTIN2, SLC38A5, TMEM200B, RHCE, ZMYM5, SLC44A2, TEX10, ORAI1, TM2D3, GPR135, ALOX5AP, SLC7A7, SLC52A2, GOLM2, ANTKMT, SNX14, CLDND2, CD83, MCOLN3, TGFBR3L, TSPAN5, LDAF1, SLC46A1, LRCH1, TSPAN12, SLC35G5, OR2T12, TTYH2, SLC60A2, TMEM120B

Column: elife-41460-supp2.xlsx-UNA1_1-GeneID; elife-41460-supp2.xlsx-UNA1_2-GeneID
Caption: in most cases more than 90% of bEXOmiRs were recovered upon EV fraction sequencing (**Supplementary file 2**)  Data from all sublibrary screens with bEXOmiR recovery rates
Genes (1884): PPP1R26, RPP25L, ATOSA, YJU2, KIAA0232, LRRC61, NBPF1, PPIP5K1, AGBL3, PROSER2, AIDA, LOXL4, PCDHGA6, ARPC4-TTLL3, AKIP1, ATXN7L3, CFAP69, CC2D1B, C18orf21, PCYOX1L, IQCC, C3orf62, CORO2A, ANKRD40, GAL3ST2, NHLRC4, KCNAB2, RBM14-RBM4, BTBD19, YDJC, WDR77, RUSC2, DYNC2I1, BEND3, BNIP5, KMT2E, FGF5, EFCAB5, HDGFL1, SMAP2, FAM111A, CYSRT1, ZSWIM7, JADE2, BEND5, MEA1, YPEL3, KDF1, CC2D2A, MKLN1, IFT56, NIBAN2, ASTE1, FAM53C, MAGEA12, LRG1, CCDC70, SSC4D, BABAM1, DENND2D, PINLYP, BZW1, TRAPPC13, DRC12, SYCE1L, MORN4, HDDC3, NAA60, LCP2, C1QTNF3, C2CD2L, CEP295, IWS1, GMIP, SWT1, EFHC2, C2CD3, MFHAS1, MINDY3, MT1F, CDADC1, EGFL7, RSPH1, KAZN, METTL9, M1AP, ZNG1C, EYS, CWF19L2, LIMD2, SHISA7, SAXO4, STC1, ADAMTSL4, CCDC66, PRADC1, RIMKLB, AAGAB, LRRIQ3, CCDC171, LRRFIP2, HSD11B1L, CCDC150, CCDC181, FAM222B, RAB27B, ANKRD37, HNRNPA2B1, C9orf78, C1QTNF4, RASGEF1A, SEMA7A, SPATA22, C16orf86, RGS10, MOV10, STIMATE-MUSTN1, FAM221A, CLEC16A, CCDC9, TNFSF12-TNFSF13, PTMS, KNOP1, QNG1, CCDC78, FOXL2NB, S100PBP, PLEKHG2, CNRIP1, TTLL7, FAM178B, SPMIP8, STC2, SPAG17, ST6GALNAC1, NAA40, ARRDC3, CYB5R5, BBS9, SLC35E2B, PABIR2, PCDHA6, RAD21L1, FAM185A, ZC3H12D, RTL8C, C4orf46, SLFN13, LENG8, NSMF, ENOX2, WDR54, FLG2, AGAP5, CFAP92, TADA1, NICOL1, MPP7, FAM50A, INTU, CORT, LBHD1, NAA38, FLYWCH2, ABRAXAS1, MORC3, DCAF10, KIAA1328, DOK4, COBL, ZC3H12A, SMYD4, TBL2, PCIF1, ANKS6, SLX4IP, BBLN, DCPH1, ATG16L2, SMIM1, GRAP, C8orf76, RALA, RILPL1, C5orf34, RNASEH2B, CEP164, NPFF, METTL5, CXorf38, CRIP3, CLIC3, ANKRD36, WDR43, WDR81, FHIP1A, NEDD1, ATXN1L, SPAG16, PLEKHG4, ARMC7, RNASEH2C, ZBED11, WDR53, UQCC6, FHAD1, MCRIP1, SCOC, RUMY4, DNAI7, STAP2, PDZD7, STPG2, DROSHA, CEP44, CEP57L1, HYPK, TLNRD1, SMG7, CFAP418, ZNF853, SNAP47, EOLA2, ART5, SLAIN1, CCDC17, SPATA24, LEPROTL1, WDR55, WDR62, ZBED6, ZNG1B, GSKIP, CHMP7, SPAG1, FHIP1B, DPY30, CCDC125, NADK2, UBALD2, TEDC2, CMIP, RABL6, BEX4, AZIN1, SRFBP1, PSPN, ATAD5, TEDC1, SAMD1, SH2B1, FSAF1, FSD1, MATN4, FNDC11, C2orf68, SMKR1, C10orf95, GP6, HJURP, ADPRS, PIBF1, JMJD8, LNP1, TRAPPC9, ACTR3C, FKTN, RTKN, INTS13, PNMA2, CAAP1, PRPSAP2, CRTC2, HID1, CCSER2, SAMSN1, S100A16, INTS3, COPS7B, STN1, SLAIN2, GSTCD, ANKRD50, FAM120B, ANKRD63, ZC2HC1A, CCDC102A, CYTIP, PATL1, FAM78B, SH2D6, CCDC137, SHLD1, VSIG10L, HAPSTR1, TEX19, CSRP2, OTULIN, ZNF862, C17orf58, EFCAB11, CFAP119, LRRC39, PIERCE1, SAAL1, C4orf33, B3GNT8, STAM, SPATA20, SH3BP5L, NCKAP5L, DCAF15, NMB, PODNL1, GCNA, NUGGC, CCDC87, C22orf23, PCDHA4, TBC1D10C, SINHCAF, TICRR, KMT2D, TIPE3, C14orf93, KLHDC2, SCUBE1, CRYBG2, EML3, COL9A2, IFFO2, DRICH1, RTBDN, AKIRIN1, C12orf75, BLTP2, DENND5A, ERI2, FAM177A1, S100Z, HOMER2, DOCK7, KLHDC1, ZNF737, PRH1, GIGYF2, GALNT8, FAM91A1, LARGE2, SAMD12, IL40, RTF2, MCOLN3, IFT46, IGFL2, EHBP1L1, SPMIP3, WDR27, NPIPA1, BEX5, SIKE1, COMMD3-BMI1, SCUBE3, GCHFR, C11orf68, AGO2, VWCE, C4orf36, CEP85L, TOGARAM1, FAAP20, MYOM3, ANKMY2, SMPD3, CHAC1, ARL13B, LRRC58, GPCPD1, RILPL2, CCDC61, NUDT17, PDCL3, AFTPH, ATAD2B, TNPO2, INTS6L, URB1, DTWD1, TAFA3, FAM117A, ISOC1, KIAA0753, CCDC142, MELTF, PTX4, OCEL1, LY6G5B, KCNAB3, MBTD1, MXRA7, NAIF1, TRIM39-RPP21, DEF6, ADISSP, RASL11A, YPEL1, CIAO2A, FAM110D, LGALSL, CCDC57, MAMSTR, RSBN1, WDR5, CFAP53, GLB1L2, ST20-MTHFS, HEATR5B, METTL25B, IL32, MTCL1, CLEC11A, DIS3L2, VAMP7, INIP, TMEM184A, RAB11B, CRLF3, NPL, DNPH1, OSER1, AP5B1, WTIP, ARL16, WWC2, URGCP-MRPS24, HROB, PHF11, YJU2B, DHRS13, TMA7, FAM181B, STEAP1B, LAS1L, INTS14, CXorf58, METTL18, FAM151B, CTDSPL2, SYAP1, SH3BGRL2, DRC10, TJP3, C8orf88, PJVK, DPCD, SLX9, CENATAC, C1orf74, NLRP7, SAMTOR, SCAI, IL34, TULP2, CCDC8, SPEF1, FAM89B, METTL4, SAMD9, INO80E, HAUS6, FAM43A, SERPINB8, NOS1AP, BRWD3, C19orf38, CCDC85C, ANKRD39, RP1, PRR4, LY6E, RAB11A, APLN, TBC1D12, RCCD1, GPBP1L1, PHF23, RGS18, SNX22, CKLF-CMTM1, COG6, SACK1F, FAM133B, CCNI2, SLX4, NDUFC2-KCTD14, C19orf81, GDF9, AFAP1, ZMYM1, ARHGAP19, RMND5A, FAM168B, DRC9, RUFY3, EVI5L, CSAG1, PAXX, CCDC74A, TBC1D14, ZC3HAV1L, RBBP8NL, SPIN3, TTI2, C2CD2, LRRC57, MIIP, INTS4, UAP1L1, TOB2, DKKL1, MAGED2, PCDHGA3, SPON2, AP5S1, VWA1, ATAD3C, EEIG2, TTC23, LRP2BP, GUCD1, PRSS56, CD59, PCDHA10, DLG5, SH2D4B, CFAP58, DENND6B, PITHD1, GPN2, FAM114A1, RGP1, INTS10, TMEM102, WFIKKN2, EDARADD, SPATA17, MAP3K7CL, RAB35, UFSP1, TOP6BL, GCOM1, QTGAL, TTC7A, CLCF1, PCED1B, CSTPP1, GAB3, FRAS1, FCHSD2, MZB1, CHST10, B3GNT9, TGM1, BSDC1, HNRNPLL, NHERF2, CRYZL1, TESPA1, GALNT12, ZNF587B, PATL2, C1orf115, WDR4, ARRDC1, LRRC46, DYNLT2, C11orf96, MNS1, CCDC7, SAMD11, LYG1, INHBC, C1orf174, SACK1D, SYT7, CCDC97, HGS, KIAA1586, DCAF17, C12orf60, CFAP298, DAND5, HAPLN3, NOL11, TOB1, ARTN, SPACDR, UCN, C19orf73, GCC2, MSANTD3, ZYG11A, SNCAIP, FAM199X, BUD13, ZNHIT1, MROH6, PYM1, PPHLN1, EML6, MPP1, ATXN2L, DUS4L, CEP20, DPH6, SBK3, THOC7, SLC26A1, TRIM44, IQGAP3, ALDH16A1, ATP5MF-PTCD1, DENND11, SPATS2, PGM2L1, TSR2, SWI5, BRD10, FIGNL1, RELCH, IFRD2, CYSTM1, ARHGAP15, DICER1, OBSL1, ENOX1, C8orf58, FAM78A, LRRC56, FAM53A, PDLIM4, ZPBP, IQCH, EXOC3L4, ZBED8, PCDHA8, NUP62CL, TEX22, RFESD, LMNTD2, SPOUT1, MINDY4, LPXN, UNC119B, BORCS5, ADPRM, LRWD1, ANKH, LEAP2, SDE2, NOL4L, ARL14EP, WDR72, ISG20L2, TTC39B, KLHDC7B, SELENOH, DPYSL5, LZIC, DCAF8L1, NPB, EFCAB7, SLC43A3, MYBPHL, TSACC, MAGEC1, LRRC69, ADM5, FAM43B, RPL36A-HNRNPH2, DTD2, NDRG1, DTWD2, GXYLT1, DYNLT4, BMP8A, C2orf69, FAM222A, PRMT2IP, TCP10L, SNX11, TIPRL, ZSWIM4, NTAQ1, LRRC75B, CKAP2L, PRRC2C, MTFR1L, SLFN14, ABHD3, CCDC180, TSLIG3C, C1orf53, SHOC1, MORN3, VPS37C, PPIP5K2, METTL2A, ANKLE1, PHYKPL, VCF2, RTCB, TDRP, SHLD2, PIERCE2, CYB5D1, PCDHA7, LOXL3, ICE2, TTC21B, ICA1L, JADE3, LTBP3, MATCAP2, EOLA1, C1orf226, PSMG1, SPATA31G1, FRS3, AMIGO3, DNAAF2, KIAA1958, POPDC2, COL12A1, STPG1, CCDC120, KRCC1, PROSER1, IL18BP, HEMK2, C11orf21, SPATA2L, DMKN, CORO7-PAM16, EMILIN1, DCAF11, RGS17, PDCD2L, RASAL3, SH3BGRL3, ZCCHC18, HEMGN, RASSF3, WDR13, PCF11, SECISBP2L, TSR3, TET3, RBAK-RBAKDN, MSANTD1, NKAP, WDR75, GPALPP1, TRPT1, ASTN2, TBC1D1, STMP1, PLEKHA5, IGIP, PCDHGB7, VMAC, LRRC70, LY75-CD302, BAIAP2, TRMO, TASOR, CEP83, FTO, WASHC2C, MISO1, TSGA13, ZYG11B, TIFA, SETD3, ZSWIM5, SSUH2, FYCO1, GNG12, WDR73, C12orf43, CCL25, NT5C1B-RDH14, ABHD17C, KMT2B, ZSWIM6, BICRAL, CASKIN2, DDA1, CFAP20DC, IFT80, EME2, TASOR2, MISP, NAA30, S100A14, NUDT3, C22orf39, CFAP96, PCDHA3, TBC1D32, FAM228A, CEP19, MORN1, ANKRD23, SIMC1, TTLL13, DCAF16, METTL16, PXT1, TBC1D31, TSLIG2, RALGPS2, ECM1, RSRP1, OTUD3, TBC1D25, DCDC2B, AAMDC, LAGE3, NBPF4, FNIP2, RIMKLA, UTP14C, ANKS1A, SRRM5, NHLRC2, RAB39A, DNAH14, ECSCR, AMN1, TTC31, C1orf56, TPX2, CCDC62, LIMS2, TUFT1, LRATD2, TCP11L1, FAM219B, GCC1, TBC1D9B, INO80D, GAREM2, LRRC28, KLLN, LRRC20, MINDY1, AIRIM, IL11, PRR14, SPDL1, CIBAR1, ZMYND19, CCDC169-SOHLH2, HAMP, SHF, ZNF559-ZNF177, FBN3, BBIP1, TET2, PHYHD1, PRMT9, TYW5, ZNG1A, CFAP97, SYTL4, THADA, EFNA1, FSD1L, PCMTD2, FAM76A, HBQ1, NACC2, COMMD6, MTURN, TTC21A, CFAP263, NUDCD2, DOK2, SAGE1, SYCE2, ZSWIM8, CCDC14, SS18L2, ARMCX5, STRIP1, GPRIN1, PIH1D2, LUC7L, RUSC1, GSDMB, ZCWPW2, PLEKHG5, SAMD10, AKIRIN2, KIAA0040, ZCCHC14, SETD6, CNOT11, LGI2, TCAF2, SLC39A14, ZSWIM1, DCP1B, ITFG2, SRRD, PIWIL3, PHETA2, COMMD7, OARD1, CARNMT1, FAM90A1, PTTG2, HMCES, MPP3, PTAR1, FPGT-TNNI3K, LYSMD2, GPKOW, NUTM2A, FLACC1, SHC4, SESTD1, DPH7, GOLGA7B, ARMC2, NUDT15, RESF1, C2CD4C, MDH1B, C6orf62, C1QL4, GAGE10, ERICH1, DYNC2I2, AEN, ZG16B, SZRD1, BAIAP2L2, ARMH1, CCSAP, NDOR1, SERPINB1, ARK2N, SH3YL1, AJM1, FAM228B, BCL2L15, ZNF10, CFAP43, HPF1, FIRRM, PLAAT5, DDX60L, TENT5C, DHRS12, UVSSA, ZFYVE28, CCDC121, AKR1E2, CATIP, BICDL1, C1orf122, MOSMO, LYPLAL1, CCL27, SH3BP2, FRAT2, AKT1S1, POC1B-GALNT4, AMBRA1, CCDC106, TVP23C-CDRT4, METTL23, PTGES3L-AARSD1, STXBP4, PARP9, DBNDD1, ISM1, CXorf65, PSRC1, POMZP3, MSANTD2, PRR35, TJP1, ANXA9, TTC13, ADI1, AMOTL1, CHSY1, HCST, CAPS, SPATA25, ZNF850, STRN, ROPN1L, AMMECR1L, COL4A5, SH2D5, ATG2B, HYKK, LCA5L, NCS1, GSDMD, ARHGAP18, EBLN2, ENTR1, SMIM17, ATP6V0A1, SPTY2D1, C20orf202, COL15A1, COPS9, FAM217B, S100A5, MRFAP1, FEZ2, IQCK, FCHO2, CCDC138, TTPAL, GYPB, RPL41, DNAAF3, CCDC28B, CARMIL3, MAPDA, MUC17, MACIR, CPTP, GOLPH3L, SNX6, CEP97, C6orf132, ANAPC15, FAM193A, GGACT, YTHDF2, CRACR2B, THYN1, CHMP4C, CCM2, PNMA3, ANKMY1, PCDHGA1, FGF11, C5orf47, WBP2, PDCD6IP, PCDHAC1, YTHDF1, ENSA, SMPDL3B, ANKRD31, OLFM2, FLYWCH1, TSSC4, CFAP44, MT1A, FILIP1L, NXPH3, PLEKHO2, INO80B, SPACA9, KLHDC4, HAPLN2, MAGEB2, MB21D2, ASAH2B, WDR74, PCED1A, STYX, TMEM263, CBY3, C15orf40, RNF223, USHBP1, PBLD, MBIP, EFHB, BLTP3A, EEF2KMT, CCDC15, ARMC8, KATNAL2, MOCS2, TMEM35B, ZDBF2, TPRN, NSMAF, BLTP3B, B9D2, RAB3IL1, AP4S1, CCDC124, VPS50, WDR64, C1orf198, NRTN, KRABD4, GSDME, SFI1, NXPH4, GPATCH11, PCDHA5, PRR19, PRXL2C, FAM170B, INKA1, KIAA0825, CHML, TSNAXIP1, ZNF844, AXDND1, CHURC1-FNTB, DORIP1, SPATA33, TSLP, GARIN5A, SMCHD1, CCDC91, DMTN, USB1, ABHD18, FAM107B, STX5, PHF19, PHF20L1, ANKRD24, FAM229A, ZCCHC10, TCTN1, CCDC40, FMC1-LUC7L2, DRC7, INTS11, HYCC1, YY1AP1, MOCS3, MEAK7, NTF4, CCDC154, NBPF3, CASTOR1, RAP2C, C11orf65, PRXL2B, CHST5, CCDC107, CCN1, TMA16, VWDE, FHIP2A, B9D1, GGT5, LRRC71, GXYLT2, TEPSIN, SANBR, WDR35, TCTN2, NPRL3, FCRLB, FAM124B, TXNDC2, TMEM250, ZNF726, INKA2, INCA1, SAXO5, R3HCC1L, CCDC43, ZNHIT6, FAM135A, EDC3, TENT5B, FAM204A, SPATA21, ADPRH, TTLL10, NACA2, MORN2, DIXDC1, NABP2, MKS1, RSPH3, C1orf35, ISY1-RAB43, COL6A3, BCAS4, FAM120AOS, ANKRD52, PHYHIP, TXNDC17, ZNG1E, CMTR1, LSM12, FNBP4, CTC1, SAMHD1, HAUS8, REPS1, PALM3, BNIPL, TIMP4, NAV2, NBEAL2, DENND3, SNX25, GEM, CCNYL1, NRDE2, GPN3, BRME1, C12orf57, LEPROT, SYCP2L, TIRAP, MAGEA3, NPW, MMRN2, C18orf32, PGBD2, RTKN2, KHDC1L, SLIT1, ZCCHC24, METRN, NOPCHAP1, ARHGAP9, OLFML2A, WDR5B, MORC4, MMS22L, SAXO2, TLCD4-RWDD3, SPAG7, ABRACL, OSGIN2, IHO1, MCMBP, C2orf72, CUTC, MAJIN, LCA5, MVB12A, BCDIN3D, GTSF1, SMCR8, VPS37D, WASHC4, ZBTB42, SYDE2, HEXD, EIPR1, PHLDB1, RASSF8, PDZD4, CHTOP, PXYLP1, KIAA1614, RSBN1L, ANXA2R, ANP32D, IFTAP, HMCN1, HS1BP3, DENND1C, IFT81, RPL17-C18orf32, LIAT1, TTC27, FAM149B1, ATRIP, SLC35B2, EML5, SIRAL1, C2CD4A, HPS3, ZFYVE21, UBE3D, FAM219A, PCDHA11, NDC1, CRTC3, JOSD2, AHNAK2, WDR82, FAM13B, CCDC169, TSGA10IP, PUS10, C19orf53, GARRE1, RAMAC, MORC2, FAM117B, MSS51, DCAF12, CDRT4, RAB27A, STRN4, TXNDC9, HCFC1R1, CLHC1, APIP, TTI1, C21orf91, COPRS, MCIDAS, NT5DC2, SIGLEC6, DCAF4L1, SMPDL3A, DLGAP3, CLEC18B, NBEAL1, LURAP1, SFR1, ZNF865, RMND5B, FBRSL1, SGSM2, RPAP3, ARMC12, TBC1D8, WDR87, GAGE12J, ETAA1, BSPRY, CCDC88C, CAPG, WHRN, PEF1, DENND6A, METTL27, PCDHA13, TATDN2, CCDC186, HDIP1, DLGAP4, BBS7, MAP10, C5orf22, AUNIP, FAM131A, NFKBID, TMEM201, MIS18A, EMILIN2, DYNC2LI1, PCDHGB2, INTS8, ATG101, RBM33, CHTF8, TBC1D2, NUMBL, FGF21, FAM227B, C16orf95, C10orf71, MANEAL, JCHAIN, CEP85, FBRS, CCNDBP1, FAM47E, CXCL17, LRRCC1, TAMALIN, ANO8, TSTD2, C19orf12, MON1B, HBE1, VASH2, WDR45B, DESI2, TBC1D30, FAM89A, HDGF, PROB1, PRR13, PPDPF, TEN1, RPS10-NUDT3, C6orf163, ARHGAP28, ANGEL2, A2ML1, PLEKHM1, GPATCH4, AAR2, SACK1H, IFI27L2, CASS4, NPTXR, AKAP19, GLOD5, DCTPP1, GPRASP3, BMERB1, MAGEF1, ZAR1, ZNF846, CFAP68, PLAC8L1, MSRB1, MAGEB6, LRMDA, JADE1, NAPEPLD, CYRIB, KMT2C, GUCA1B, TWSG1, NSUN4, OST4, MIA3, RNF224, DGCR6, SPATC1L, STEEP1, CNOT12, TSLIG1, MIPOL1, CCDC28A, FYRD1, TENT5A, ATXN7L1, PCDHA1, SDCBP, B4GALNT4, KRT79, THOC6, ODF2L, YPEL2, CZIB, DESI1, DACT3, DCAF8L2, PTER, LIME1, CCDC157, FGFR1OP2, C19orf47, TTC23L, PRR14L, SPATA31H1, DONSON, COPS7A, DCAF1, WHAMM, ESPNL, ABHD15, FDXACB1, DSCC1, INTS12, RANBP6, RAN, NKAPD1, IFT22, VWA3A, R3HCC1, SCIN, CCDC86, ITPRID2, SERF2, SETD4, RFTN1, MSL1, IL23A, GID8, NOTUM, CCDC174, CCDC13, BORCS6, SETD9, CDCA4, CCDC30, C3orf80, TNIP2, CTF1, CD200R1, CFAP141, TELO2, B4GALNT3, TYW2, GCSAML, ZNF814, TJAP1, RUMY2, MAGEB1, C12orf56, SPINDOC, THEM6, PACRGL, MEIG1, HSPE1-MOB4, HDGFL3, ZHX1-C8orf76, DOK3, ANAPC16, PCMTD1, TCEAL9, ARFIP1, RUNDC1, AK9, FAM168A, MUSTN1, SIPA1L3, PLAC1, BEX2, ILRUN, CBLN3, CDNF, WAPL, GAB2, IFIT2, MZT1, TIPE2, CFAP36, LINS1, ANKRD28, RFLNB, PCDHGA10, LANCL3, AGAP1, ARHGAP31, SPTSSA, CIAPIN1, LEKR1, ATXN7L2, C21orf58, LRRC23, LTO1, PGLYRP4, BMP8B, TRPM4, NTMT2, PIH1D1, MTG2, PLEKHA7, EBI3, FAM120C, YTHDF3, LRRC1, NENF, KMT2A, MROH1, PMF1-BGLAP, DBNDD2, CFAP184, PSMG4, GPRASP2, SMIM29, CCDC71L, FNIP1, NPIPB5, FHIP2B, C8orf33, COMMD3, MREG, ADAT3, RMI1, UFSP2, FAM229B, HPCAL1, BCL7C, C19orf44, TMEM42, ELAC1, SEMA3G, WDR47, VTA1, GON7, TBC1D22B, RBIS, CLIP3, RASGEF1C, FRA10AC1, PABPC4L, IGBP1, VPS4B, NAT9, SCLT1, CLPSL2, TRMT44, UNC119, MBLAC2, MTSS2, MAP7D1, CCDC112, NUDT14, MANEA, POTEE, ST8SIA6, ZNHIT2, TBC1D16, EAPP, CHI3L2, SH2D3A, HPS5, C1orf54, FSTL1, ASNSD1, ATAT1, MPP2, FRZB, BEND6, CIMAP3, PIWIL4, PLIN5, CCDC24, TBC1D2B, C9orf72, SLF2, ERV3-1, AGAP6, FUOM, ANKRD9, C3orf70, SPOCD1, ABITRAM, GINS3, AMDHD2, WDCP, CRTAP, SMYD5, PARP6, LEFTY1, KICS2, B3GALNT2, YBX1, RALGAPB, COLEC11, FAM216A, GPATCH2, AMMECR1, EXD1, CFAP410, CCDC127, PCDHGB3, MZT2A, YAE1, TTLL11, ARPP19, C11orf58, KANSL2, QSER1, UBAP1L, OSCP1, SAMD14, HORMAD1, XPO5, PPAN-P2RY11, SAPCD2, ARMC9, MATCAP1, TICAM2, TTLL4, CAMSAP3, SHB, FAM13A, NTNG2, C5orf24, SFMBT2, KIAA1143, PYROXD2, ZC4H2, MFAP1, CTNNBL1, TMSB4X, DCAF7, MATN1, SP9, GLMN, NXN, RASIP1, CAMKMT, BLOC1S4, GGCT, SELENOW, YKT6, CHAC2, POC5, C6orf120, LCN10, PPM1N, ARHGEF39, SPOCK2, CIMAP1D, SURF2, LPIN2, VPS9D1, CCDC69, CMSS1, IER5, SPIN4, ANKRD12, PCDHGB4, EFCAB12, CCDC82, EID2B, CCDC12, ITGB1BP2, SVBP, CALML4, PRR29, TIGAR, ANKDD1A, C9orf40, CFAP210, CCDC77, TTC17, NAA35, NTMT1, SH2D3C, PYROXD1, TBC1D23, WDR41, ZBTB8A, APOBEC3D, CNIH2, STRIP2, COG7, ZGRF1, MIEN1, SKAP2, FAM114A2, RIBC1, HECA, CSRNP2, VCF1, MEIOB, METTL13, HBZ, MTCL2, GMFG, C10orf88, NHSL3, CBY1, RPGR, TTC33, PCDHA2, ALKBH6, ASIC3, MRNIP, TTC12, SFMBT1, URGCP, C9orf85, CEP95, TEX12, MUC5B, QRICH2, CCDC102B, SNX21, LYRM9, PPP1R3G, LGALS8, SAMD13, SH2D2A, TP53INP2, CAGE1, DENND2C, CCDC85B, PPY, DENND4B, TBC1D10B, NUDT22, SHCBP1, IER2, DMWD, USP6NL, SAP25, EXPH5, BCL2L2-PABPN1, TMEM253, FCHSD1, WRAP73, GARIN1A, MNMIP1, TSG101, CPLANE2, ADAT2, SACK1A, KLHDC8B, HNRNPUL2, YPEL5, GATD1, RLIG1, LRRC42, COMMD2, TECPR2, TCAF1, HYLS1, CPPED1, FBLN2, C18orf54, LRTM3, METTL26, KLHDC10, NXT2, CDR2L, NHLRC3, HAUS4, IL22RA2, YPEL4, C16orf46, GNAT2, METTL22, DPP9, BTBD3, GMFB, C1orf116, ABHD17B, TGIF2-RAB5IF, PPP1R42, COMMD8, PCDHA12, IFT70A, ZNF185, C6orf141, C1orf216, ZZEF1, RAB3GAP1, SMIM13, CCDC18, LRRC51, SMU1, CCDC146, ATXN7L3B, COL6A1, SH3PXD2A, PLEKHB1, BBS2, BIVM-ERCC5, SH3BGR, FAM227A, PABIR1, KHNYN, FBF1, ASIP, CLBA1, SPICE1, ETFBKMT, HYCC2, LHB, ATOSB, RTL8A, XTBD1, C1QTNF5, RTTN, IDNK, SLC7A6OS, NRN1L, HEATR6, SGF29, SHOC2, LRRC40, TBKBP1, CARF, PNMA8A, DENND1B, KIAA1191, CAB39L, PXDC1, CCL26, CCDC126, TBC1D10A, SHD, IFIT1
